Gene lists read by software from the paper's tables and supplementary files (Rummagene). Names were converted to human gene symbols, whatever the organism studied; row order is not kept.

Genes (233): AARS2 ABAT ABCB6 ABCB7 ACAD9 ACO2 AFG3L2 AGK AIFM1 AK2 ALAS2 ALDH18A1 ANO10 APTX ATAD3A ATP5F1A ATPAF2 BCS1L BDH1 BOLA3 BTD C19orf12 CARS2 CHCHD10 CHKB CLPB COA5 COA7 COA8 COASY COQ2 COQ4 COQ6 COQ7 COQ8A COQ8B COQ9 COX10 COX15 COX4I1 COX5A COX7B COX8A CRAT CTBP1 CYC1 CYCS CYP24A1 DARS1 DCC DHTKD1 DIABLO DIAPH1 DLAT DLD DNA2 DNM1L EARS2 ECHS1 ELAC2 EMC1 ETFA ETFB ETFDH ETHE1 FA2H FARS2 FASTKD2 FDXR FGF12 FH FLAD1 FOXRED1 GDAP1 GFM1 GFM2 GLRX5 GTPBP3 GUF1 HARS2 HCCS HIBCH HLCS HSD17B10 HSPA9 HSPD1 HTRA2 IARS1 IARS2 IBA57 IDH3A IDH3B ISCA1 ISCA2 ISCU KARS1 KIF5A LARS1 LARS2 LIAS LIPT1 LIPT2 LONP1 LRPPRC LYRM7 MARS2 MDH2 MECR MFN2 MGME1 MICU2 MIPEP MPV17 MRPL12 MRPS16 MRPS22 MRPS23 MSTO1 MTFMT MTO1 MTPAP MTRFR NADK2 NARS2 NAXD NAXE NDUFA1 NDUFA10 NDUFA2 NDUFA9 NDUFAF1 NDUFAF3 NDUFAF4 NDUFAF5 NDUFAF6 NDUFB10 NDUFB11 NDUFB9 NDUFS6 NDUFV2 NFU1 NNT NSUN3 NUBPL OGDH OPA1 OPA3 PANK2 PC PDHA1 PDHB PDHX PDK3 PDSS1 PET100 PITRM1 PLA2G6 PMPCA PNPLA4 PNPLA8 PNPT1 POLG POLG2 POP1 PPA2 PTRH2 PUS1 PYCR1 QRSL1 RARS2 RMND1 ROBO3 RRM2B RTN4IP1 SACS SAMHD1 SARS2 SCO1 SCO2 SDHA SDHAF2 SDHB SDHC SDHD SECISBP2 SEPSECS SERAC1 SLC19A2 SLC19A3 SLC25A1 SLC25A12 SLC25A22 SLC25A26 SLC25A3 SLC25A32 SLC25A38 SLC25A46 SLC33A1 SLC39A8 SLC52A3 SPG7 SSBP1 STAT2 STXBP1 SUCLA2 SUCLG1 SURF1 TACO1 TANGO2 TARS2 TIMM50 TK2 TMEM126A TMEM70 TPK1 TRAK1 TRIT1 TRMT10C TRMT5 TRMU TRNT1 TSFM TTC19 TXN2 TYMP UQCC2 UQCC3 UQCRC2 VARS2 WARS2 WFS1 XRCC4 YME1L1
Column: 40246_2023_557_MOESM3_ESM.txt--gene
Caption: To build and validate the MmisP model, we collected data from ClinVar [**3**]  Additional file 3. Details of MmisP's testing set

Genes (236): AARS2 ABAT ABCB6 ABCB7 ACAD9 ACO2 AFG3L2 AGK AIFM1 AK2 ALAS2 ALDH18A1 ANO10 APTX ATAD3A ATP5F1A ATPAF2 BCS1L BDH1 BOLA3 BTD C19orf12 CARS2 CHCHD10 CHKB CLPB COA5 COA7 COA8 COASY COQ2 COQ4 COQ6 COQ7 COQ8A COQ8B COQ9 COX10 COX15 COX4I1 COX5A COX7B COX8A CRAT CTBP1 CYC1 CYCS CYP24A1 DARS1 DCC DHTKD1 DIABLO DIAPH1 DLAT DLD DNA2 DNM1L EARS2 ECHS1 ELAC2 EMC1 ETFA ETFB ETFDH ETHE1 FA2H FARS2 FASTKD2 FDXR FGF12 FH FLAD1 FOXRED1 GARS1 GDAP1 GFM1 GFM2 GLRX5 GTPBP3 GUF1 HARS2 HCCS HIBCH HLCS HSD17B10 HSPA9 HSPD1 HTRA2 IARS1 IARS2 IBA57 IDH3A IDH3B ISCA1 ISCA2 ISCU KARS1 KIF5A LARS1 LARS2 LIAS LIPT1 LIPT2 LONP1 LRPPRC LYRM7 MARS2 MDH2 MECR MFN2 MGME1 MICU2 MIPEP MPV17 MRPL12 MRPS16 MRPS22 MRPS23 MSTO1 MTFMT MTO1 MTPAP MTRFR NADK2 NARS2 NAXD NAXE NDUFA1 NDUFA10 NDUFA2 NDUFA9 NDUFAF1 NDUFAF3 NDUFAF4 NDUFAF5 NDUFAF6 NDUFB10 NDUFB11 NDUFB9 NDUFS6 NDUFV2 NFU1 NNT NSUN3 NUBPL OGDH OPA1 OPA3 PANK2 PC PDHA1 PDHB PDHX PDK3 PDSS1 PET100 PITRM1 PLA2G6 PMPCA PNPLA4 PNPLA8 PNPT1 POLG POLG2 POP1 PPA2 PTRH2 PUS1 PYCR1 QARS1 QRSL1 RARS2 RMND1 ROBO3 RRM2B RTN4IP1 SACS SAMHD1 SARS2 SCO1 SCO2 SDHA SDHAF2 SDHB SDHC SDHD SECISBP2 SEPSECS SERAC1 SLC19A2 SLC19A3 SLC25A1 SLC25A12 SLC25A22 SLC25A26 SLC25A3 SLC25A32 SLC25A38 SLC25A46 SLC33A1 SLC39A8 SLC52A3 SPG7 SSBP1 STAT2 STXBP1 SUCLA2 SUCLG1 SURF1 TACO1 TAFAZZIN TANGO2 TARS2 TIMM50 TK2 TMEM126A TMEM70 TPK1 TRAK1 TRIT1 TRMT10C TRMT5 TRMU TRNT1 TSFM TTC19 TXN2 TYMP UQCC2 UQCC3 UQCRC2 VARS2 WARS2 WFS1 XRCC4 YME1L1
Column: 40246_2023_557_MOESM3_ESM.txt--Ensembl_Gene_ID
Caption: To build and validate the MmisP model, we collected data from ClinVar [**3**]  Additional file 3. Details of MmisP's testing set

Genes (303): AARS2 ABAT ABCB6 ABCB7 ACAD9 ACO2 AFG3L2 AGK AIFM1 AK2 ALAS2 ALDH18A1 ALDH1B1 ANO10 APTX ATAD3A ATP5F1A ATP5F1D ATP5F1E ATPAF2 BCS1L BDH1 BOLA3 BTD C19orf12 C1QBP CARS2 CEP89 CHCHD10 CHKB CISD2 CLPB CLPP CLPX COA3 COA5 COA6 COA7 COA8 COASY COQ2 COQ4 COQ5 COQ6 COQ7 COQ8A COQ8B COQ9 COX10 COX14 COX15 COX20 COX4I1 COX4I2 COX5A COX6A1 COX8A COXFA4 CRAT CTBP1 CYC1 CYCS CYP24A1 DARS1 DCC DGUOK DHTKD1 DIABLO DIAPH1 DLAT DLD DNA2 DNAJC19 DNM1L EARS2 ECHS1 ECSIT ELAC2 EMC1 ERAL1 ETFA ETFB ETFDH ETHE1 FA2H FARS2 FASTKD2 FBXL4 FDX2 FDXR FGF12 FH FLAD1 FOXRED1 FXN GDAP1 GFER GFM1 GFM2 GLRX5 GTPBP3 GUF1 HARS2 HCCS HIBCH HLCS HSD17B10 HSPA9 HSPD1 HTRA2 IARS1 IARS2 IBA57 IDH3A IDH3B ISCA1 ISCA2 ISCU KARS1 KIF5A LARS1 LARS2 LIAS LIPT1 LIPT2 LONP1 LRPPRC LYRM4 LYRM7 MARS2 MDH2 MECR MFF MFN2 MGME1 MICU1 MIPEP MPC1 MPV17 MRM2 MRPL12 MRPL3 MRPL44 MRPS16 MRPS2 MRPS22 MRPS34 MRPS7 MSTO1 MTFMT MTO1 MTPAP MTRFR NADK2 NARS2 NAXD NAXE NDUFA1 NDUFA10 NDUFA11 NDUFA12 NDUFA13 NDUFA2 NDUFA6 NDUFA9 NDUFAF1 NDUFAF2 NDUFAF3 NDUFAF4 NDUFAF5 NDUFAF6 NDUFAF7 NDUFAF8 NDUFB10 NDUFB11 NDUFB3 NDUFB8 NDUFB9 NDUFS1 NDUFS2 NDUFS3 NDUFS4 NDUFS6 NDUFS7 NDUFS8 NDUFV1 NDUFV2 NFU1 NNT NSUN3 NUBPL OGDH OPA1 OPA3 PAM16 PANK2 PARS2 PC PDE12 PDHA1 PDHB PDHX PDK3 PDP1 PDPR PDSS1 PDSS2 PET100 PET117 PITRM1 PLA2G6 PMPCA PNPLA8 PNPT1 POLG POLG2 POP1 PPA2 PTRH2 PUS1 PYCR1 QRSL1 RARS2 RMND1 ROBO3 RRM2B RTN4IP1 SACS SAMHD1 SARS2 SCO1 SCO2 SDHA SDHAF1 SDHAF2 SDHB SDHC SDHD SECISBP2 SEPSECS SERAC1 SFXN4 SLC19A2 SLC19A3 SLC25A1 SLC25A10 SLC25A12 SLC25A19 SLC25A22 SLC25A24 SLC25A26 SLC25A3 SLC25A38 SLC25A4 SLC25A42 SLC25A46 SLC33A1 SLC39A8 SLC44A1 SLC52A3 SPG7 SSBP1 STAT2 STXBP1 SUCLA2 SUCLG1 SURF1 TACO1 TANGO2 TARS2 TIMM50 TIMM8A TIMMDC1 TK2 TMEM126A TMEM126B TMEM70 TPK1 TRAK1 TRAP1 TRIT1 TRMT10C TRMT5 TRMU TRNT1 TSFM TTC19 TUFM TWNK TYMP UQCC2 UQCC3 UQCRB UQCRC2 UQCRFS1 UQCRQ VARS2 WARS2 WFS1 XPNPEP3 XRCC4 YARS2 YME1L1
Column: 40246_2023_557_MOESM2_ESM.txt--gene
Caption: To build and validate the MmisP model, we collected data from ClinVar [31], VariSNP [3**2**]  Additional file 2. Details of MmisP's training set

Genes (306): AARS2 ABAT ABCB6 ABCB7 ACAD9 ACO2 AFG3L2 AGK AIFM1 AK2 ALAS2 ALDH18A1 ALDH1B1 ANO10 APTX ATAD3A ATP5F1A ATP5F1D ATP5F1E ATPAF2 BCS1L BDH1 BOLA3 BTD C19orf12 C1QBP CARS2 CEP89 CHCHD10 CHKB CISD2 CLPB CLPP CLPX COA3 COA5 COA6 COA7 COA8 COASY COQ2 COQ4 COQ5 COQ6 COQ7 COQ8A COQ8B COQ9 COX10 COX14 COX15 COX20 COX4I1 COX4I2 COX5A COX6A1 COX8A COXFA4 CRAT CTBP1 CYC1 CYCS CYP24A1 DARS1 DCC DGUOK DHTKD1 DIABLO DIAPH1 DLAT DLD DNA2 DNAJC19 DNM1L EARS2 ECHS1 ECSIT ELAC2 EMC1 ERAL1 ETFA ETFB ETFDH ETHE1 FA2H FARS2 FASTKD2 FBXL4 FDX2 FDXR FGF12 FH FLAD1 FOXRED1 FXN GARS1 GDAP1 GFER GFM1 GFM2 GLRX5 GTPBP3 GUF1 HARS2 HCCS HIBCH HLCS HSD17B10 HSPA9 HSPD1 HTRA2 IARS1 IARS2 IBA57 IDH3A IDH3B ISCA1 ISCA2 ISCU KARS1 KIF5A LARS1 LARS2 LIAS LIPT1 LIPT2 LONP1 LRPPRC LYRM4 LYRM7 MARS2 MDH2 MECR MFF MFN2 MGME1 MICU1 MIPEP MPC1 MPV17 MRM2 MRPL12 MRPL3 MRPL44 MRPS16 MRPS2 MRPS22 MRPS34 MRPS7 MSTO1 MTFMT MTO1 MTPAP MTRFR NADK2 NARS2 NAXD NAXE NDUFA1 NDUFA10 NDUFA11 NDUFA12 NDUFA13 NDUFA2 NDUFA6 NDUFA9 NDUFAF1 NDUFAF2 NDUFAF3 NDUFAF4 NDUFAF5 NDUFAF6 NDUFAF7 NDUFAF8 NDUFB10 NDUFB11 NDUFB3 NDUFB8 NDUFB9 NDUFS1 NDUFS2 NDUFS3 NDUFS4 NDUFS6 NDUFS7 NDUFS8 NDUFV1 NDUFV2 NFU1 NNT NSUN3 NUBPL OGDH OPA1 OPA3 PAM16 PANK2 PARS2 PC PDE12 PDHA1 PDHB PDHX PDK3 PDP1 PDPR PDSS1 PDSS2 PET100 PET117 PITRM1 PLA2G6 PMPCA PNPLA8 PNPT1 POLG POLG2 POP1 PPA2 PTRH2 PUS1 PYCR1 QARS1 QRSL1 RARS2 RMND1 ROBO3 RRM2B RTN4IP1 SACS SAMHD1 SARS2 SCO1 SCO2 SDHA SDHAF1 SDHAF2 SDHB SDHC SDHD SECISBP2 SEPSECS SERAC1 SFXN4 SLC19A2 SLC19A3 SLC25A1 SLC25A10 SLC25A12 SLC25A19 SLC25A22 SLC25A24 SLC25A26 SLC25A3 SLC25A38 SLC25A4 SLC25A42 SLC25A46 SLC33A1 SLC39A8 SLC44A1 SLC52A3 SPG7 SSBP1 STAT2 STXBP1 SUCLA2 SUCLG1 SURF1 TACO1 TAFAZZIN TANGO2 TARS2 TIMM50 TIMM8A TIMMDC1 TK2 TMEM126A TMEM126B TMEM70 TPK1 TRAK1 TRAP1 TRIT1 TRMT10C TRMT5 TRMU TRNT1 TSFM TTC19 TUFM TWNK TYMP UQCC2 UQCC3 UQCRB UQCRC2 UQCRFS1 UQCRQ VARS2 WARS2 WFS1 XPNPEP3 XRCC4 YARS2 YME1L1
Column: 40246_2023_557_MOESM2_ESM.txt--Ensembl_Gene_ID
Caption: To build and validate the MmisP model, we collected data from ClinVar [31], VariSNP [3**2**]  Additional file 2. Details of MmisP's training set

Paper: PMC10683248
